Source: Rummagene, which extracts columns of genes from supplementary tables. Genes are given as human symbols even where the study used another organism, and not in the table's order.

Genes (15): PTEN, SOCS5, FOXO3, PPM1B, MAP3K1, MAPK8, KRAS, PIK3R1, YWHAZ, ZMYND11, EZH2, RAP1B, TAB2, MMP16, SMARCA5
Column: cells-12-02421.nxml--Target
Caption: and exosomal miRNAs in regulating signaling pathways during MG infection in chickens (Figure 1, **Table 1**)  Dysregulated miRNAs in MG infectionYWHAZKRASPPM1BZMYND11SMARCA5EZH2MMP16PIK3R1PTENMAP3K1TAB2FOXO3RAP1BMPK1SOCS5JNK1

Paper: PMC10571955
